Gene lists read by software from the paper's tables and supplementary files (Rummagene). Names were converted to human gene symbols, whatever the organism studied; row order is not kept.

Genes (697): LIG3, EEF1A2, SRPX, TTC7B, VAV2, PHKB, PCDHB3, UGT2B11, CACNA1H, IRF6, IL20RB, ANG, NT5E, TAPBPL, GC, SUPT3H, DDX28, TINAG, SLC38A5, CHST9, PRKG1, PLCL2, KCNE4, POTEE, ASB12, ID1, PCSK9, RAB20, ZIC2, EPHA5, C3, RIBC2, ESRRG, ADGRG1, ZNF677, PTPRR, TMEM98, R3HDM2, SOCS2, SLC2A14, GAGE2B, FAT4, SEMA4G, FERMT1, RBP4, WWP1, PEPD, LLGL1, PTPN2, COLEC10, AOX1, HBA1, IMPDH1, MIMS1, SLC2A6, CPLANE1, SERPINB9, TTL, ACSS2, OLFML3, AKR1C4, ZNF415, TBX1, TNFAIP1, CCDC141, NFRKB, TIPARP, TMEM144, FABP5, GARIN4, SLC12A6, STRA6, SLC9A3, CDH22, TBC1D19, ARHGAP6, JAM3, LPIN1, AATF, MMD, CADPS2, TMEM171, SIK3, BMP7, CSRP1, RNF13, SCD5, SLC16A7, SLC2A3, CD9, ADAM8, RIPK2, MATN3, POU6F1, PDE11A, MAGEA9B, VSNL1, SLC16A9, PEX12, NRXN3, LGMN, ZNF875, HPDL, SCN9A, CP, UGT2B7, FAH, TFF3, RNASEL, MGAM2, OLR1, ELOVL5, ADGRF1, OXCT1, ITGA3, PTGIS, TTN, HMX3, PIK3R5, TMEM125, F3, NLGN1, ZNF830, S100A14, RAB3B, ZNF347, RESF1, XRCC5, OR4F29, IL1B, OVOL2, IQCH, TSPAN5, KLB, SLC35D4, KDM5C, ST14, HSP90B1, SORBS2, TUBB3, MARVELD3, NCS1, CRLF3, LMBR1, OR5AL1, SLC4A4, TRIB2, SLC30A4, UACA, MYEOV, ZNF114, LPAR3, NTS, RGS7BP, DZIP1, ATRX, ENKUR, DPYD, SHMT1, DLGAP1, MARVELD2, LSAMP, PTGER4, PCBP4, TRIM15, RASL11B, SERPINB10, SCIMP, PAX2, ELOVL7, ADGRV1, RIOK3, APOB, C1S, IL7R, RAB27B, SEMA6A, ANKRD1, IMPACT, MGAT4A, KIR2DS5, SLC6A14, TSKU, SLC43A3, ZNF689, NKAIN4, PZP, FIGN, F5, GLRB, BLOC1S5, SIX1, RFPL4A, DPP4, CRIPTO, NRP2, ZNF470, HMGCS2, ZNF440, ZNF43, SSPN, RIPOR2, TP53I11, ANGPTL5, ING3, STEAP2, PABPC1L2B, AFP, TIMP1, MFAP4, PLOD2, ITGB6, MUC1, EHD2, SCAMP4, NR1D1, TMPRSS3, ABR, GNPTG, GAGE4, VGLL3, NECTIN1, HSPA4L, CHP2, PIGW, STARD4, METTL6, COPS3, FADS1, GUCY1A1, EPYC, CEP295, SMAD1, SGIP1, ROR1, TMEM71, CARD6, TTC9, PRAME, HBA2, TMCO4, SPAG5, ZNF391, MUC15, FGB, C1R, GGT1, ZDHHC23, FGA, COX7B2, ZBTB10, PITPNC1, VPS13C, ALKBH5, NAV3, EMC2, NOL4, NF1, RAB3C, ACE2, ZNF91, GAL, ZNF706, CRADD, CDH26, PID1, SLCO4C1, CPQ, TOX2, TRIM59, MAGEA9, RAB25, SRPK2, THTPA, FAM156A, HNRNPH2, SOHLH2, KCTD1, ACKR3, NPNT, GAGE12H, E2F5, SLC45A3, MTDH, SPRR2D, HCAR3, HOMER2, NME4, ADAMTS9, HOXA10, TTYH1, KCNT2, ANKRD36B, COL3A1, ATXN3, PLA2G2F, ELF1, CLDN7, HOXA2, DYNLT3, PECAM1, FLOT1, SNAI1, CD7, GALNT3, YES1, AGAP4, ITIH4, FOXF2, GAGE12I, CD69, SYTL4, SSX2B, NIBAN1, TRPM6, GATM, MARF1, SLCO1B3, CLSTN3, SH3RF3, TRIB1, GPC3, ENPP5, KLF12, VIL1, PTPRD, RPS6KA2, RGS10, EFNB1, SSX5, DRAM1, TCN2, EHD4, ATF7IP2, CMKLR1, EDN1, TCEAL6, BLOC1S4, MBNL3, TMEM117, SPECC1, UHRF1, ITIH2, HAGH, OR2T5, ZIC5, PTGS2, CPA2, PIEZO2, MYH4, EVI5, SHROOM3, FZD4, HLA-DMB, RGS13, SLFN11, NREP, SPNS2, MXI1, PAX9, GALNT1, CLUL1, KCNK1, RMC1, ROBO1, CPD, SNCAIP, H1-0, ZNF483, CD68, CATSPERB, ZMAT4, EXOC3, FST, RPP25L, PGAP4, PAPSS2, GAGE10, PCSK5, GARNL3, MYB, DYNC1I1, TMEM45B, EMP2, TNFRSF10D, SETD7, POFUT4, MS4A6A, PIGV, TSPAN12, C1orf53, SYNRG, CSTF2T, FGG, PPP1R18, SEMA3A, C6orf132, SLC1A4, CFAP44, LRRFIP1, GLI2, PDE4D, TYW2, CNNM2, ZNF469, PRSS22, BMP6, SLC29A3, SAMD3, HECTD2, SESN3, B3GNT8, ABTB2, SFRP2, TGFBI, PER3, CFB, NETO2, AMDHD2, ZNF624, TRIM40, TM4SF5, ZNF559-ZNF177, FEM1C, VIRMA, TMEM91, CSRP2, ARHGEF17, ANKRD22, SMAGP, FYCO1, KLF7, MFSD6, ZSCAN31, ADAMTS1, SREBF2, UGDH, ITPRIPL1, DIAPH2, TENM3, CCDC169-SOHLH2, TMEM45A, SLC26A9, GAGE12F, SLC39A8, ATP10D, VPS26B, RCAN3, GAGE12C, LUC7L, SPART, MAGED4B, FASTKD1, CDH11, TMTC1, HELLS, DDX52, EPN2, OR4F16, TLL1, HEY1, RBP1, FAM3B, STARD13, ANO3, FKBP5, FHAD1, BARX1, STEAP1, GPR180, PRL, AMOTL1, ADAMTS16, PDE3B, IRS2, IGSF10, ESRP1, TBX19, NCAM1, FZD1, ZNF85, L1CAM, STXBP1, FLOT2, CAPG, CFTR, KIAA0040, HOXA11, ORM1, KCNA2, SPINK5, GAGE12G, PLEKHA2, STEAP4, NCK2, GCOM1, NR6A1, PLPP3, UBD, PRELID3A, PLA2R1, CCDC144A, HSBP1L1, NDUFS7, C5, SENP5, CCDC92, APOH, CNTN1, HOXD1, AREG, TRIM13, TP53I13, AP1M1, ALG5, TKTL1, ACE, MINDY1, APOBEC3B, ALDH1L1, AXIN2, DDX5, CRTC3, RFLNA, MARK1, ASNS, DHRS7B, MAGED4, LONRF2, PHC2, GJA1, KCTD15, CD22, ELFN1, OLFM4, ABO, NR1H4, NPFFR2, TTLL7, GABRG2, NRG1, VTN, MYEF2, TBC1D2, GPC6, COL12A1, YAP1, ANKRD36, PGAP1, P2RX5, FMN2, TTC8, ITGB1BP1, BMPR1B, PLD1, PLCE1, SIX4, TEFM, PLXDC2, LUM, GBP1, ZNF432, EEF2KMT, CCSER1, KANK4, NSMF, SLC46A3, A2M, ZDBF2, PCSK6, TF, COL14A1, PABPC1L2A, GMPR, USP12, PLPP2, UGT1A1, NLE1, ADAM23, ITGA2, PLPPR2, CDC42, ALDH7A1, ALDOC, HS6ST1, SPRR2B, HIPK2, GPHN, PDGFC, APBA1, EDARADD, TGIF2LX, RFX4, FADS2, WDR54, PROCR, KSR1, AGTR1, SLITRK6, BICDL1, RAB13, CHMP4C, GDF15, SSX2, TCN1, RAPGEF4, BDNF, UTP6, GBP4, PDGFA, CFAP221, OR52E1, SOCS7, ZNHIT3, DCAF8L2, C4BPA, CFH, CYP2J2, GAREM1, CCDC198, ZNF229, MMP13, DBF4, ENPP4, DUSP16, PDZK1, TOM1L2, LAMC2, ATAD5, TIMM8A, SLC44A3, COL6A1, GAGE12D, E2F7, PRKG2, IGSF3, THOC1, KAZALD1, CD109, PGGHG, PCDH7, PKIA, RHOT1, SDC2, TMX4, HSD3B2, ACOX2, ZIC1, SFRP1, MFSD1, CIMAP1A, HP, ALDH3A2, TRIM74, MAF, RNF130, KEL, POTEF, PAQR7, ATP6V1C1, LCAT, EXOSC5, ANK3, C7, WASF2, DMD, IL33, TMEM54, LIX1, ZDHHC24, ALB, PON1, SSRP1, PCM1, SORL1, LOX, WIPF3, DCAF13, CLCA1, MAN1A1, PIK3C2G, PLEKHD1, TMEM47, TBC1D30, EPB41L4B, APOC2, SLC25A36, S100A6, TRAF4, CNTNAP4, DRICH1, ZNF528, RPL19, DBI, KNG1, CSTF2, FGL1
Column: 13046_2021_2117_MOESM2_ESM.xlsx-S1_Ov90_bulk_709_coding_genes-Unnamed_1
Caption: Welch’s test of 792 transcripts in adherent cells (709 unique coding genes; Supplementary Table **S1**)  Additional file 2

Genes (1255): GJB1, HIPK3, MLH1, TSPAN12, LYPD1, SLC38A5, SLC17A4, SOBP, COQ2, CLEC4M, RAPGEF4, NPIPB15, HDAC5, CHAC2, PRSS57, SNX5, ADGRV1, DBF4, NSMF, EYA4, FAM78B, ZHX3, C1orf116, GAGE12C, SDHAF3, GABRR1, RASSF9, TUBGCP3, PTPRU, ODF2L, ATAD5, UAP1L1, C8orf88, ANKRD22, CSF1R, PARPBP, PHF1, STK39, RAB40B, KLHL3, YES1, UGT2B15, S1PR1, SSX2B, AMOTL1, AFP, EXOSC8, ACE2, ACSM3, ZMYM3, ZBTB35, SLC6A14, PTPRC, BPI, KIRREL1, PALM, ASB9, LHFPL6, NEUROD1, THEM4, HBEGF, ATP1B2, LRRN1, NTF3, CDCP1, CNTNAP4, DSN1, STMN2, CD68, PPP1R14A, PDGFRA, HSFY2, CARD19, SLC4A4, MXRA8, FRG2, DHRS7B, FAM111B, PIEZO2, ABCB5, GAGE12F, RAB3B, TMED3, GID4, RAB11FIP2, CSF1, MAGEA9, SPINK5, TNFSF4, MAPK7, PSMC3IP, MAP1B, C7, HSD17B3, PEBP1, SPTLC3, KRTAP5-6, PHETA2, ARHGEF1, PYGM, TSHZ2, HPGD, RAB13, PRRG2, DUSP5, POTEF, RAB38, DDX5, GPX8, MERTK, TAFA2, COLEC10, SNCAIP, TIMP1, TVP23C, GABRE, IDUA, SYNRG, SLC43A2, GLA, CCNA2, PTPN2, RPS9, MYORG, DKK4, C17orf75, BMP3, MRM2, PRAG1, RETREG2, PDE3B, TP53I13, STAT4, RGS7BP, CCNE1, FBXO17, HPS1, PPP1R3B, RMC1, SH2D4A, SCG2, POTEI, NQO2, AGR3, CLRN3, NSG1, ZIC2, UGDH, OVGP1, TMT1B, CFC1B, PXN, DERL2, PHF20L1, SPINT1, CD109, ZNF253, TMTC1, USP12, SLC25A36, TMEM25, SSX2, SACK1D, CIB2, AS3MT, CASTOR2, C1QL1, ESRRG, TNFSF10, AP1M2, TMEM129, SLC46A1, PLEKHB1, SEMA4G, CYB5D1, MTDH, SFRP1, PLK4, SH3BGRL2, MMP2, LUM, POFUT4, SPTSSB, MEP1A, PTPRF, COL6A2, SPRR2F, DPPA3, KLHDC2, TBX1, RARB, ZNF737, CYB5A, TTK, ABCB10, C1orf53, C20orf96, ESCO2, GAS2L3, ZNF677, PPIL3, YBEY, F5, ANKRD52, ISLR, ABCA6, CFAP300, GMPR, LRP1B, BTBD9, MYO5C, JAML, TBC1D8, SURF1, PSMD11, ADA, CAMTA2, ATP13A4, PECAM1, LLGL1, TGIF2LY, ALDH3B1, PSMD10, VGLL3, MASP1, SNX8, TAAR2, RAB31, PECR, DPH1, TFDP1, HSPB8, SLC43A3, AIMP2, TRAF5, MBNL3, PAM, KPNA7, CDH8, TNS2, BMAL2, C6orf132, ARHGEF9, FAM107B, RAB11FIP1, PTPRD, PMAIP1, NALF2, RACGAP1, SAMD9L, NIPAL1, NUAK1, AFF2, ZNF382, ZNF114, SRD5A3, PIAS2, CNIH3, ADCK1, PRELID3A, FAHD2A, ARHGAP32, TYRP1, POTEJ, RIDA, TBC1D3H, DUSP9, RFT1, PKDCC, SIX4, ORAI2, RAB25, PYY, CLUL1, PAQR7, GULP1, HS3ST3B1, IMPDH1, PDSS1, PYGL, JMY, RHOT1, SLC15A4, HECTD2, GASK1B, CALML4, SPINK7, TMEM45B, NR1D1, SCRN1, SMAD1, ZNF229, TSPYL2, PLEKHD1, PIAS3, C14orf119, ZBTB38, ANXA3, TMEM171, EIF2A, WWTR1, ABO, TAX1BP1, MYEF2, CFAP96, KMT5C, CCSER1, S100A11, TARS3, EXT2, IGF2, IGFBP7, PFN2, NPC1, RESF1, ZDHHC23, PRDM16, TMEM184A, WIPF3, XK, ICA1, TNFAIP1, MFAP4, CD86, FBXO15, PSG5, MBOAT1, PRDM1, CMTM4, ZNF85, MRPS27, LRRC37B, ZNF519, SSH2, SLC44A3, C12orf60, STK31, PIK3C2G, MUC15, SAR1B, ARHGAP11B, KIF2C, TF, ZNF385D, VLDLR, LRRC28, UGT2B7, EPSTI1, SHMT1, EDNRA, MANEA, A2M, ZNF43, SCGN, VN1R5, PDGFD, CCDC169-SOHLH2, ITGBL1, TLR6, CSTA, KANSL1L, CEP295NL, COPS3, TAAR1, PLEKHO2, PTPRS, SH3RF3, NRSN2, SPARC, GAGE12I, TNFRSF10D, GIPR, CRLF1, CPA2, CPEB2, HMGCS2, SLC16A10, SPRY3, PLAAT5, ZBTB45, PNKD, NTS, GAGE12D, SERPINB9, ZNF879, FANK1, E2F8, VAMP1, ANKRD29, CREBBP, HCCS, GLB1L, FAM43A, ITPR2, COX7B, SSX3, LRRC31, VAV2, EPN2, CYB561D1, TYMS, SMOC1, CREBRF, EPHA1, PID1, MTERF4, C16orf46, AGFG2, ADAM23, FA2H, PRAME, TCTA, SNCA, MARVELD2, EPB41L4B, HSD3B2, CPLX3, SRPX, OR5K2, BRI3BP, NPL, SPP1, GGT1, SOHLH2, GOLGB1, RAB4B, PHF19, SKA2, PPP2R3A, RFFL, RERE, PAG1, SLC33A1, TUBA4A, MGAM2, CFC1, GOLT1A, PRKAR2A, ZNF559-ZNF177, ERICH2, TCEA1, TPM2, POU6F1, BHLHE41, EPHA5, MAP2K6, PZP, BRMS1L, TMCO4, TCF21, TMEM11, AMY2B, SLC49A3, ACKR3, AKR1C4, FRMD4A, DQX1, GSTA1, CFHR3, NHS, FNIP1, CBR4, TIPARP, SUPT3H, STOM, EPHX2, ZWINT, GTSF1, CPNE8, STON2, PRIM1, CD34, GPSM2, KLHL28, CRIPTO, AIFM3, LAMP3, CCR6, ZNF354C, SESN3, PCLAF, FAIM, ERN1, CHST15, IGSF11, AGAP4, BACE1, PPM1N, DEPTOR, LXN, FKBP10, VARS1, AKR1B10, ZNF830, RERGL, ACVR1, OSGIN1, H2AC8, GUCY1A1, MFSD1, C1orf141, SCARF2, DAGLA, ATXN2L, MMS22L, SLC37A4, APBA1, GABBR2, POPDC3, NPIPB4, IRF2BP2, TEAD1, ABCF2, WDR76, TMOD1, HOMER1, ZIC5, CEP76, MYH4, RSRP1, WBP4, GSTA3, ROBO1, NR1H4, FKBP5, SCRG1, NRG1, TMEM64, KIF4A, PREX1, CFTR, NSRP1, LCP1, TCP11L2, DUOX2, TP63, BORA, SLC2A13, SQSTM1, PIK3CG, ADGRG1, HEY1, FLOT1, PDK3, ARHGEF35, TRPV1, PEPD, ABCC1, EXOC3, MCCC2, ELP5, FAM3B, VAPA, CACFD1, SHCBP1, PLAU, PLXNA1, MMP13, SEMA6A, AKR1C1, CEP70, PCDH9, C5, INSM1, ELF1, TCN1, OR2T5, WDR62, SHROOM1, DCC, SOSTDC1, SLAMF6, C4BPA, CHD7, RIOK3, GPR37, TRIQK, RASA4B, BTD, FOXD1, DDIT3, PARM1, KEL, F2RL2, HBA1, CTTNBP2, GPHN, ZNF415, RASL11B, AGBL4, GABRG2, ATRX, DLGAP1, REG1A, CLINT1, AMHR2, GSTA4, UGT2B17, PARP8, ERBB4, KIR2DL4, DRICH1, KCNT2, TRPV2, KIF15, GABBR1, SNRNP25, MAP9, NPIPB11, GAGE4, PRKCG, AP1S2, DCPS, ISG20, NADSYN1, KCNH7, HOXD1, SEH1L, DEPDC1B, TCIM, APOC1, CD7, SIAH2, CPA4, ZNF624, CDH11, RIOX2, ANKRD36, ALMS1, SSPN, PARP14, PON1, KAZALD1, NPIPB3, MXI1, SH2D1B, PPDPF, MFSD6, RAB3C, ART1, GLCCI1, TTL, RBP1, COL14A1, SSX4B, ZNF503, COL6A1, POGZ, RASA4, TRIM59, C1orf210, ANKRD36C, PCOLCE2, TRIM14, ABAT, DLC1, ELK3, MAGED4, TLCD1, QDPR, F3, ACY1, PCBP4, RYR3, GRIN2D, ALDH7A1, STIM1, FAM9B, CHP2, ABCB11, THOC1, SPANXB1, C3, JAM3, CDX2, TTC39C, LRRC15, SPARCL1, APOB, SNAP25, CBS, ABHD4, L1CAM, FNDC5, BMP2K, ROR1, MND1, NTAN1, FIGN, TTYH1, ELAC2, SDC3, NOP2, EEIG1, AGT, LSMEM1, ZGRF1, ATP1A3, P3H2, MMRN1, GAGE12G, GTSE1, CPQ, CDK6, PIK3CB, SPDEF, SCN9A, NPIPB9, ACTMAP, TMPRSS3, H3C10, ARFGAP2, SPNS2, CCDC138, USP3, ITGAE, AKIRIN2, HIPK2, GBP4, NEURL4, KCNE4, SRR, SERPINB6, GAGE2D, H3C4, GRID2, GAGE2B, GKN1, EEFSEC, HOXC11, FADS1, ZNF25, UGT1A1, HOXC13, PBX1, TFF3, ALB, TUBB3, KIT, SLC22A5, BACH1, RGS5, CPLANE1, WARS2, PFAS, DTNA, FOXO1, NR3C1, IMPA2, MAP2K3, H1-0, ADAMTS16, RPL7A, TTLL7, PBK, ACY3, JDP2, SYTL4, SLC38A6, ANLN, GAGE1, PTGER4, PER3, FOXA3, ZIC1, MAF, NPIPB6, PPIB, MYO18A, CLEC2A, SHISA4, BCL2L14, KLF12, OIP5, DIPK2A, CMTM8, OLFM4, MAGEA9B, ENPP5, PLCL1, POLH, KIF11, PIP5K1B, ACSS3, PSMG2, SLC22A23, PLA2G7, MLF1, B3GNT6, APOC2, SREBF1, SULT1E1, ALKBH5, RYK, YAP1, CENPI, SNRNP35, ING3, COLGALT2, POLR1H, IMPDH2, POTEE, TMEM144, CXCL8, OR10H1, COX7B2, CAMKMT, EXO1, ICAM2, RNF217, FST, FNBP1, CCDC152, MXRA5, SHOX2, CTC1, SAXO6, FCER1G, GAL, FAM111A, GLB1L2, FGL1, CCNG2, SLCO1B3, MAGED4B, EMP1, MIMS1, FAM174A, TRIM10, TPM4, ERG, NPIPB8, DLL3, HNMT, WDR4, SLFN11, AIG1, ASF1B, ADAMTS9, HEPACAM2, CA7, PRKD1, EDN1, FHAD1, ZNF254, TSLP, AUTS2, SIRT7, FBLN1, SLC6A13, BST2, LDHA, GKN2, CTH, ELMO1, KLHL4, CXCL6, BIN1, GCKR, E2F5, TIGD2, GALR2, STC1, HOXA10, CRLF2, SLC26A9, HLA-DMB, LGMN, CNTFR, APOOL, NES, IQGAP2, FOLR1, LPIN1, LGR5, HEY2, STEAP1, PAGE5, HIP1R, CELA2A, NF1, KLHL21, B3GNT8, CNTN1, HMBS, C18orf54, GCOM1, DSP, PCSK6, GBA3, TMEM98, RAB11FIP4, RPS6KA5, EPPK1, RNF13, ABR, PRXL2A, ANKRD18A, MARK1, MUC1, SPART, CDT1, FCGR2A, RGS4, SUV39H1, SLC16A7, IFT25, SERPINB8, MYO1C, OR2T2, MCC, ZBTB10, GALM, PHLDB2, ATP1B3, CEP192, ZNF287, CEP44, CFI, NRARP, RGS20, MSRB3, ENPP4, RNMT, CHRM3, ATXN3, PGAP4, EHF, ATP6V0E2, DDX19B, PEG10, NT5DC1, YTHDC2, NME4, RRAGD, PIK3CD, F11R, CXCL16, FGFR2, IFT122, MIS18A, GAGE12H, S100A3, AKR1C3, PDCD10, ASTN2, PRADC1, LPAR3, CCN6, USP24, SLC6A12, SLC38A4, GDPD1, STEAP1B, CACNA1G, TUBB2B, ARL5A, AKR1C2, PSRC1, CCDC141, RBP4, SEC16B, FMN2, AREG, TGIF2LX, LOXL4, TMC4, SMO, CRLF3, ABTB2, HOXD3, STAMBPL1, GINS1, TPRA1, TRAF4, TRPV4, RNF113A, UBE2H, SULT1A4, MTMR14, NDC80, CXXC5, COBL, NR6A1, AGMO, ENPP1, ZNF425, FLII, ULK3, FGD1, GP1BB, PIERCE2, CCDC92, WSCD1, PLPP2, ACAT2, ARHGAP6, GREB1, ZMAT4, KIAA0040, CORO2A, OIT3, DMD, TRIM13, NOX1, MBOAT2, R3HCC1L, GLT1D1, ALDH3A2, SLC9A3, GSR, CDH17, HMOX2, ZNF91, TBX19, TMX4, H4C3, P2RX5, NAT10, VTN, NPIPB5, FMN1, CES1, SASH1, ADAMTS1, RALGDS, KCTD1, SGO2, TRIP13, SCP2, SPRR2E, GBGT1, CACNG4, PRPF8, THRAP3, STOX1, CACNA1H, ABCA1, BRINP3, BEND6, RYR2, BAZ2B, COL18A1, PLK2, SPG7, CLEC2B, ZXDB, GJA1, TMEM45A, GDF15, DIAPH2, TVP23B, PALMD, SORL1, IRX5, HRG, METTL4, TLCD5, SDC2, ZNF347, XAGE1B, NCAM1, MUC6, SKP2, CLN6, FAT4, PHC1, CADM1, FGG, NUMBL, WASF1, SPRR2D, PLA2G4A, TMEM140, SLC22A25, KLF11, TINAGL1, CLCN7, SPRED3, MACIR, MAP3K8, BRINP2, UBR7, FABP5, AOX1, SP110, FAM133A, NHERF1, SCML4, DHX40, PASD1, CAPN1, PPARGC1A, SHISA2, PRKG1, AGAP9, ALDH1A2, DBP, DPYD, PAGE2, NCOA7, GALNT3, TMEM97, SLC44A2, DKK3, TSKU, FBXL5, FAM135A, HS6ST2, CDCA3, TMEM54, CRIP2, SLC48A1, DEFB106B, FABP2, PPP1R15A, SSX5, GC, KPNA1, PLXND1, ABCC4, NEBL, NBEAL2, POPDC1, POLA2, PTPN14, BCL3, IL1B, IL2RG, HPS3, AGTR1, NFIL3, SNX32, NEURL2, SLC22A15, MUC4, GAMT, IL7R, DDX11, TRABD2A, NOSTRIN, MIOS, TUSC3, TMEM91, GATM, ZNF528, NRP2, TSPAN2, GPR180, LLGL2, SYNM, FGB, KLF7, HPDL, FGA, CFP, RBMS1, SERPINE2, CDC20, SLC51B, BTG1, ACP3, SORCS2, DYNLT3, USP17L28, CTBP2, GPAT3, KIF23, YPEL3, APOL1, AXIN2, SPATA6, EME1, CLEC1B, ENOSF1, LRRTM4, DRG2, SSX1, MTHFD1, ZNF292, MUC20, ST6GAL1, IFI44L, SLC2A3, SUZ12, UNC93B1, SHMT2, SLCO3A1, GNG4, NCS1, MAGEC1, RAB20, TLN2, RBPMS, TCEA3, COTL1, ARHGEF17, TMEM53, WASHC2C, KDM5D, CD180, GSTA2, DIO2, TTC7B, KNG1, DPP4, TNXB, STEAP2, MCM10, AGTRAP, MDK, IQGAP1, VSNL1, BMP7, CABYR, GARNL3, VIRMA, SGO1, ARSJ, FLT1, SPAG5, SLC2A14, NPFFR2, NAT8, CXCL1, PLA2G12A, CCDC102B, NEDD4, ZBTB20, HTR2C, NPC2, ERICH4, TTC28, KDM3A, AURKB, FMNL2, MYBPC2, LIMCH1, XRCC4, MPZL2, SLCO4C1, HS3ST5, C1R, ANO3, MYADM, H1-2, SULT1B1, WDR5B, ELFN1, CHRNA1, PLD1, GRIK2, APOA2, MSL2, MPC1
Column: 13046_2021_2117_MOESM2_ESM.xlsx-S2_Ov90_OCSC_1289_coding_genes-ACSM3
Caption: Welch’s test of 792 transcripts in adherent cells (709 unique coding genes; Supplementary Table **S1**)  Additional file 2

Paper: PMC8513260
